Gene lists read by software from the paper's tables and supplementary files (Rummagene). Names were converted to human gene symbols, whatever the organism studied; row order is not kept.

Genes (10): PPM1B, IL11, PLAUR, PLEK2, AMIGO2, EPHB2, SEMA7A, PMEPA1, PLAU, SERPINE1
Column: CAS-114-2429-s002.docx-0-Gene
Caption: Table S3  Click here for additional data file

Paper: PMC10236636
